Source: Rummagene, which extracts columns of genes from supplementary tables. Genes are given as human symbols even where the study used another organism, and not in the table's order.

Genes (52): CILP, TLR2, ESPL1, LCN15, C9, LRP2BP, ITIH1, EIF4EBP1, GATD3, VASN, FGFBP1, UHRF2, IFNGR1, MORC3, PDE5A, ERBB2, DCTPP1, CTAG1A, DNPEP, ADAM9, GFRA2, IGHMBP2, CEBPB, NPL, DDX39A, FRMD7, ADAMTS4, SLMAP, LAP3, PDRG1, GOPC, IL15RA, ESR1, NUP50, GCG, DPEP1, CD93, AHNAK, TAX1BP1, EPHA10, ID4, PNMA2, CALY, PTN, CHEK2, CCL3, OGA, BSG, PSMG4, COL4A4, ARHGAP25, MUC16
Column: 13048_2025_1696_MOESM1_ESM.xlsx-Table_S13-Gene

Genes (15): FAP, SPRED2, LRIG3, IL17A, TMED1, TAP1, VWC2L, PEBP1, ITGB1BP1, IFNL2, AKR1B10, HTR1B, SYNGAP1, SERPINH1, GRIN2B
Column: 13048_2025_1696_MOESM1_ESM.xlsx-Table_S14-Gene

Genes (226): SLC26A11, RDH5, TTC32, DNTT, PARP2, UBR2, CD82, SLC25A1, MKRN2, ADAMTSL5, ZNF548, ERGIC1, SLC31A1, GINS2, VIPR2, SLC25A26, FAM81B, INPP5B, SFT2D2, GIMAP5, NPTX1, PPP1R12B, C1orf162, PRKCA, RND1, DIS3L, EIF2A, CTU2, KCNK5, HHAT, DDX49, SLC17A3, AKAP7, STX18, DOCK4, BIRC7, CTNNAL1, ALDH1A1, PSMC5, GLB1L2, ATOX1, TACC1, KIAA2013, OPA1, HMGN1, AHSP, C15orf61, HNRNPDL, ZNF17, C1QL3, ANXA1, NARS2, SOX12, BAIAP2L1, TMEM107, CASP2, TRPV1, APAF1, FBP1, AKAP19, OAF, HLCS, ENSA, BTAF1, SPATA33, TRMT11, PPARD, NTSR1, ZNF814, GOLGA8K, ZNF587B, ARID5B, ZNRF3, G3BP1, CDKN2D, ST3GAL6, ORM1, XPO4, CD2, DENND6A, EXOC3, BAZ1A, ABCB4, ZNF852, ZNF614, POU2AF1, NEIL2, ADAM17, CACNB3, ATXN1, TSSK6, ACTL10, SPI1, CCNG1, CCDC61, WDR77, ZNF503, CNGA4, IPO7, ARL13B, OTUD7A, ORM2, CABP5, CLASRP, HIVEP2, CRY1, MED27, HSBP1, CITED4, MFN2, TUBB2A, FSIP1, ID2, RTCA, SPPL2B, CCDC170, GPX7, LTAP1, STK17A, PUM2, DNM1L, FGFR1OP2, FSTL3, LMNB2, UACA, PINX1, CCDC116, GNMT, CPEB2, LTB4R, TRIM34, XCL2, TREM1, ALKBH7, INPP1, RSU1, ACAD8, RPS23, CFL2, KCTD10, COX19, AQP11, GLRX5, ZNF671, COPS8, DDX17, TMPO, AHCYL1, PTER, LMBRD1, RPL7L1, NDUFA13, ZNF552, LILRB1, RDH10, KLHDC8B, PLA2G12A, TSHR, TYMS, SPINK8, CLTCL1, AHR, GIMAP6, NCAM1, CCR4, SLFN13, PLOD1, POLI, SFR1, UBE2S, TSC22D1, RPTOR, IGF2, S1PR4, DNAAF1, NUDT9, AK9, ZNF134, RPIA, PRKG1, IGSF11, CCDC47, PTCRA, MIIP, ZNF646, RASA1, NCOA6, FTH1, SYN2, DDAH1, ZNF589, BCAR3, ZNF776, HADHA, PBX3, SPTLC3, MLKL, NUP210L, CPQ, ANK3, NIF3L1, CDC25A, TIMM13, OGG1, SLC4A11, CLEC6A, RELB, GRB2, MS4A14, GBP6, COMT, GPM6A, MAP6D1, SMO, RPL36, E2F3, ENOPH1, SMYD3, TMEM160, ENTPD7, ZNF596, PPIL3, WDR49, TRAF3IP2, TSPAN17, GEMIN7
Column: 13048_2025_1696_MOESM1_ESM.xlsx-Table_S15-Gene

Genes (243): SUN2, TXNL1, SQLE, SLC25A17, IL16, TBC1D9, XPNPEP3, CTR9, PSMD1, INSC, PHAX, PTPRM, SERPINI1, IFI44, CDK5RAP2, CEP78, DDT, PEX6, PPM1N, LMF1, NUDT2, SRRM1, ANXA3, BTD, RCSD1, PXMP4, CPM, NINJ2, ARHGAP35, DENR, EIF4E, GAA, NKPD1, GABRR2, RASSF4, PRKAR2A, TUSC2, KPNA6, BLOC1S3, B3GALT2, PHF2, SCG5, SAE1, RGL3, LRRFIP1, CCNB1IP1, C19orf44, TNFRSF14, YWHAQ, BSN, SMDT1, ACSF3, MTA2, DBT, TAF9, MBTPS1, PRSS1, HADHB, IMPDH2, RAPH1, NAGA, SETD9, SERP2, COPRS, SRGN, ARNT, RPS27L, COL27A1, PHOSPHO1, CNOT6L, CERS4, RB1, TNFAIP2, RERE, TMEM204, TSLIG2, TPM1, CDC42, ZNF273, YJEFN3, LTBP2, TUBB2B, CHRAC1, PSPN, PPP2R3C, L3MBTL1, FDX1, ZNF787, PRSS36, MIF, YRDC, FBLN7, RGS2, GNA11, RMND5B, GLS, BEST3, UQCRH, CACNA1D, GPC1, SCCPDH, CLDN4, ANKK1, GPX4, BAK1, HIPK3, FRG1, MRPL39, LYG1, ST13, PLXNB1, LRRC20, TBL3, ZNF331, CNTRL, MRPL2, RNF19B, UBE2B, HSPA14, GEN1, EML3, IFT52, WDR91, NOMO3, CYB5R1, PPP2R1B, TFCP2L1, PGCKA1, NFIA, CHL1, BTG2, TSPEAR, C1D, MS4A7, MANEAL, MCCC1, CCDC117, OSER1, MAVS, FANCE, SRSF4, RCBTB2, MSH2, ALDH7A1, OLAH, VASH1, COX16, PLEKHN1, NEGR1, ACSS3, MAP1LC3A, JOSD1, RBM26, KDM2B, TTC4, P2RX5, ZNF626, LSM8, FAM221B, CENPC, PPP1R9A, INPP5K, FBXO15, PGF, NME6, AAR2, KAT8, TOMM22, DRAM2, LMO7, CTNNBIP1, HYCC2, PROS1, TEKTIP1, ENHO, DTWD2, CNST, B3GAT3, HAUS2, POLR1E, PLEKHG4, GLYR1, ALPL, SNAI3, LY6E, TPI1, KIF24, TP53INP2, RSPO4, ZNF202, RFX5, LRRC70, TLR1, MYO1C, PHLPP1, ROM1, IRS1, ORMDL2, KIAA0232, SLC5A11, ARMC12, MTF1, HIBCH, TRA2A, GAB2, SLC45A1, LEPR, ASB1, BIN2, SYNJ2BP, NICOL1, RSRC2, KREMEN1, NAPG, CARD6, EIF4B, GART, PTMA, TBCB, COA1, USP35, WDR7, PPP1R14C, SCRN2, FCRL1, GPR19, CLEC4E, EIF6, LRRC43, HS6ST1, HSD17B11, PIEZO1, CELSR3, HM13, RAB2A, SIK3, CACNB4, DPP4, XCL1, COPE, CTDSP1, CENPO, STX4
Column: 13048_2025_1696_MOESM1_ESM.xlsx-Table_S16-Gene

Genes (10): GRB2, ERBB2, APAF1, NCAM1, ESR1, GPX7, TLR2, RPS23, PRKCA, CEBPB
Column: 13048_2025_1696_MOESM1_ESM.xlsx-Table_S17-Unnamed_1

Genes (10): IL17A, GART, EIF6, CDC42, DENR, HIBCH, TPI1, ALDH7A1, MRPL2, RPS27L
Column: 13048_2025_1696_MOESM1_ESM.xlsx-Table_S18-Unnamed_1

Genes (10): CEBPB, PRKCA, G3BP1, NCAM1, ERBB2, ESR1, OGG1, GPX7, GRB2, RPS23
Column: 13048_2025_1696_MOESM1_ESM.xlsx-Table_S19-Unnamed_1

Genes (10): CDC42, TPI1, EIF6, RPS27L, MIF, EIF4E, DENR, IRS1, RPL10A, GART
Column: 13048_2025_1696_MOESM1_ESM.xlsx-Table_S20-Unnamed_1

Genes (10): SPI1, CCL3, CEBPB, GRB2, RASA1, RPS23, ESR1, ERBB2, TLR2, PRKCA
Column: 13048_2025_1696_MOESM1_ESM.xlsx-Table_S21-Unnamed_1

Genes (10): FANCE, MRPL2, GART, ALDH7A1, EIF6, HIBCH, HADHB, CDC42, TPI1, ACSS3
Column: 13048_2025_1696_MOESM1_ESM.xlsx-Table_S22-Unnamed_1

Paper: PMC12150474
